Paper: PMC5562753
Gene lists read by software from the paper's tables and supplementary files (Rummagene). Names were converted to human gene symbols, whatever the organism studied; row order is not kept.

Column: 41598_2017_8948_MOESM1_ESM.xls-Sheet1-target_gene
Caption: Supplementary Dataset 1
Genes (57): TNK2 EGFR ARNT COL4A2 TPM2 ESR1 LARP7 HMGA2 HDAC5 TIMM50 TLR4 SOX12 NGF KIF20A ADAM17 SMYD3 RPS6KB1 BRCA2 MTA1 RAD21 CSHL1 MYC KIF25 DUSP6 VEGFA EZR PTPN13 LMNA IRS1 MYO1G SNCG KIF21A EPCAM VASP TF KIF11 MYH1 SLC2A4 FOXC1 NLK PLK1 TJP1 SLC25A5 CCNY DDX3X CD24 RNF115 VTCN1 TNFRSF10B BCL2 PTK2 EI24 PRR13 DNMT1 NDRG2 PKM TTK
